Paper: PMC3353874
Source: Rummagene, which extracts columns of genes from supplementary tables. Genes are given as human symbols even where the study used another organism, and not in the table's order.

Column: 1559-0275-9-3-S3.XLS-Supplementary_table_1_final-gene_symbol
Caption: CSF samples identified 9,074 peptides (Additional file 2: Table S1) with an average of 2,**3**  Additional file 3Tables S2. Proteins identified in the cerebrospinal fluid of subject samples and correlation analysis of protein abundance with orthogonal markers of HIV CNS infection and pathology  Click here for file
Genes (1873): A1BG, A2M, AADACL3, AAK1, AASS, ABCA13, ABCA2, ABCA6, ABCB5, ABCB7, ABCC1, ABCC4, ABCG2, ABCG4, ACBD5, ACOX2, ACSL4, ACTL6A, ACTN2, ACVRL1, ADA2, ADAM15, ADAM17, ADAM22, ADAM23, ADAM9, ADAMTS1, ADARB1, ADD1, ADGRB1, ADGRB2, ADGRG4, ADGRL1, ADGRL2, ADGRL3, ADM, AEBP1, AFDN, AFF3, AFM, AFP, AGA, AGAP2, AGK, AGL, AGMO, AGRN, AGT, AHI1, AHSG, AIFM3, AJAP1, AKAP10, AKAP13, AKAP9, AKR1C3, ALB, ALCAM, ALDH18A1, ALDH1A1, ALDOA, ALDOC, ALMS1, ALOX12, ALOX15B, ALOX5, ALOXE3, ALPG, ALPI, AMBP, AMDHD1, AMDHD2, ANGPTL1, ANGPTL6, ANGPTL7, ANKIB1, ANKRD1, ANKRD11, ANKRD12, ANKRD18A, ANKRD34B, ANKRD42, ANKRD50, ANKRD62, ANKS1A, ANKS4B, ANKZF1, ANO8, AP1G2, AP3B2, AP3S2, APCS, APLP1, APLP2, APOA1, APOA2, APOA4, APOB, APOBEC3B, APOC1, APOC2, APOC3, APOC4, APOD, APOE, APOF, APOH, APOL1, APOM, APP, APPL1, ARFGAP1, ARHGAP11A, ARHGAP25, ARHGEF10, ARHGEF7, ARID3B, ARL6IP6, ARMCX1, ARMH4, ARPC1B, ARSJ, ART3, ARX, ASAH2B, ASH1L, ASIC5, ASPH, ASTN1, ASXL1, ASXL3, ATIC, ATN1, ATP1B3, ATP2A3, ATP5F1B, ATP6AP1, ATP6AP2, ATP6V1C1, ATRN, ATRX, ATXN1, AUP1, AVL9, AXL, AZGP1, B2M, B3GALNT1, B4GALNT2, B4GALT5, BAG2, BASP1, BATF, BAZ2B, BBS2, BBX, BCAN, BCAP29, BCAR1, BCL11A, BCL2L14, BDH2, BDNF, BEND6, BHLHE40, BICDL1, BIRC6, BLTP1, BLTP2, BMP1, BMPR2, BNIP5, BOD1L1, BORCS6, BPNT2, BRCA1, BRD1, BRD2, BRD4, BRK1, BRMS1, BRS3, BRSK2, BSG, BSN, BTBD7, BTBD8, BTD, BUB1B, BZW2, C1QA, C1QB, C1QC, C1QTNF1, C1QTNF3, C1QTNF4, C1QTNF9, C1RL, C1S, C1orf87, C2, C22orf23, C3, C3orf18, C4A, C4B, C4BPA, C5, C6, C6orf163, C7, C7orf33, C8A, C8B, C8G, C9, CA1, CA11, CA13, CA2, CA4, CA5B, CABLES1, CACNA1D, CACNA2D1, CACNA2D2, CACNA2D4, CACNB1, CADM1, CADM2, CADM3, CADM4, CALD1, CALR, CALY, CAMK2A, CAMK2D, CAMKK1, CAND2, CANT1, CANX, CAPG, CAPN3, CAPZA1, CAPZB, CARM1, CARMIL2, CARS2, CARTPT, CASP4, CASP8, CASP8AP2, CASQ1, CASZ1, CBLN1, CBLN3, CBX4, CC2D2A, CC2D2B, CCDC102A, CCDC13, CCDC146, CCDC170, CCDC18, CCDC40, CCDC50, CCDC66, CCDC7, CCDC87, CCDC88A, CCK, CCM2, CCND1, CCNDBP1, CD109, CD14, CD163, CD200R1, CD34, CD44, CD48, CD55, CD59, CD99, CD99L2, CDC37, CDC42BPA, CDC73, CDH10, CDH11, CDH13, CDH15, CDH2, CDH5, CDH6, CDH8, CDK5RAP2, CDT1, CELSR2, CEMIP, CENPE, CENPF, CENPH, CEP112, CEP126, CEP164, CEP170, CEP290, CEP44, CEP63, CEP68, CFAP161, CFAP43, CFAP53, CFAP74, CFB, CFD, CFH, CFHR1, CFHR2, CFI, CGREF1, CHAD, CHAF1A, CHD6, CHD8, CHGA, CHGB, CHI3L1, CHIT1, CHKA, CHL1, CHMP6, CHRDL1, CHRM4, CHRNE, CHST10, CHST15, CHST2, CHST3, CHST8, CHTF18, CHTF8, CHTOP, CIT, CKAP5, CKM, CKMT2, CLCN2, CLEC11A, CLEC3B, CLIC6, CLRN2, CLSTN1, CLSTN2, CLSTN3, CLU, CLUL1, CMAS, CMPK1, CNBD2, CNDP1, CNGA2, CNGB3, CNNM2, CNR1, CNTFR, CNTN1, CNTN2, CNTN5, CNTN6, CNTNAP2, CNTNAP4, COBL, COCH, COG4, COG5, COL12A1, COL13A1, COL14A1, COL15A1, COL18A1, COL1A1, COL1A2, COL25A1, COL27A1, COL3A1, COL5A1, COL5A3, COL6A1, COL6A2, COL6A3, COL7A1, COL9A2, COLEC12, COMP, COPG2, CORIN, COX14, CP, CPB2, CPE, CPN1, CPN2, CPQ, CPVL, CPZ, CRACR2B, CRELD1, CRELD2, CRIP1, CRLF3, CRP, CRTAC1, CRTC2, CRYGS, CSF1, CSF1R, CSPG5, CST3, CST6, CST9, CTBP2, CTBS, CTDSPL, CTNNA3, CTSA, CTSB, CTSC, CTSD, CTSF, CTSH, CTSL, CTSO, CTSS, CTSZ, CUTA, CUX2, CWF19L2, CX3CL1, CXCL10, CXCL16, CYCS, CYFIP2, CYLC1, CYP1A2, CYP27B1, CYP3A43, CYP51A1, CYTL1, DAB2, DAG1, DAPK1, DCAF1, DCBLD1, DCC, DCD, DCN, DCTD, DCUN1D3, DDAH2, DDB2, DDR1, DDX21, DDX27, DEFA4, DENND3, DENND6B, DEPDC1, DEPDC5, DES, DFFA, DGCR8, DGKD, DHCR7, DHX34, DHX38, DHX57, DIP2B, DIPK1B, DIRAS2, DISP2, DISP3, DKK3, DLC1, DLEU7, DLGAP3, DMD, DMKN, DMRT2, DNAAF10, DNAH1, DNAH10, DNAH14, DNAH3, DNAH9, DNAI2, DNAJC2, DNAJC5, DNER, DNM2, DNMBP, DNTT, DOCK7, DOCK8, DOT1L, DPF3, DPP6, DPP7, DPYS, DSC3, DSCAM, DSG2, DSP, DST, DSTYK, DTNB, DUS3L, DUSP6, DUSP7, DYNC1I1, EARS2, EBAG9, EBPL, ECHDC2, ECM1, ECM2, ECRG4, EDA, EDIL3, EEA1, EEF1A1, EEF2, EFCAB5, EFEMP1, EFEMP2, EFHD2, EFNA1, EFNA3, EFNB1, EFNB3, EIF3D, EIF5, EIF5A, ELMO3, ENDOD1, ENO1, ENO2, ENOX2, ENPEP, ENPP2, EP400, EPC2, EPDR1, EPG5, EPHA4, EPHB6, EPN3, EPS15, ERAP1, ERC2, ERCC6L, ESS2, ETS2, EXOC3L4, EXOC7, EXOSC7, EXTL2, F10, F12, F13A1, F13B, F2, F5, F8, F9, FAF1, FAM107B, FAM120C, FAM131A, FAM13B, FAM180A, FAM20C, FAM3C, FANCI, FAP, FASN, FAT2, FBF1, FBLN1, FBLN2, FBLN5, FBLN7, FBN1, FBN2, FBXL17, FBXO11, FBXO41, FBXW10, FBXW12, FCGBP, FCGR3A, FCMR, FDFT1, FEM1A, FERRY3, FETUB, FGA, FGB, FGD3, FGF20, FGFBP1, FGFR1, FGFR2, FGG, FGL2, FGR, FHAD1, FHDC1, FIGNL1, FKBP10, FKBP1A, FKBP1C, FLNA, FLRT2, FLRT3, FLT3, FMNL2, FMO1, FMOD, FN1, FOXE3, FOXI2, FRA10AC1, FRAS1, FRMD3, FRRS1L, FRY, FRZB, FSCB, FSCN1, FSIP1, FSTL1, FSTL4, FSTL5, FTSJ3, FUBP1, FUCA1, FUCA2, FUT8, FZD3, G3BP2, GABBR1, GABRP, GALNS, GALNT10, GALNT14, GALNT16, GALNT18, GALNT2, GALNT5, GALNT6, GANAB, GAPDH, GAPDHS, GAPVD1, GARIN2, GAS6, GBP2, GBP5, GBP7, GC, GCC2, GCN1, GCNT4, GDA, GDF11, GDI1, GDI2, GFRA1, GFRA2, GGH, GHDC, GID4, GIPC2, GIT1, GLIS3, GLS, GM2A, GMIP, GNAS, GNPTG, GNS, GOLGA2, GOLGA3, GOLGA4, GOLIM4, GOLM1, GOT1, GPATCH4, GPI, GPKOW, GPLD1, GPR158, GPR171, GPR179, GPR37, GPR37L1, GPR84, GPRASP2, GPX3, GREB1, GRIA1, GRIK1, GRIPAP1, GRM3, GRM6, GRN, GSN, GTF2I, GTF2IRD1, GTF3C1, GTF3C2, GTPBP2, GULP1, GZMK, H1-1, H1-2, H1-5, HABP2, HAGH, HAPLN3, HBB, HBEGF, HBG1, HCFC2, HDAC11, HDHD2, HDX, HEATR5A, HEATR6, HEATR9, HEPHL1, HEXA, HEXB, HGFAC, HHIP, HHLA2, HIP1R, HIPK2, HIPK3, HIVEP1, HIVEP3, HMCES, HMCN1, HMGCLL1, HMMR, HMOX2, HMX1, HNRNPA0, HNRNPH1, HNRNPK, HNRNPU, HOGA1, HOXB3, HOXB4, HOXD1, HOXD10, HOXD13, HP, HPR, HPSE2, HPX, HR, HRAS, HRG, HRNR, HS6ST3, HSCB, HSD17B12, HSD17B13, HSP90AA1, HSP90B1, HSPA5, HSPA8, HSPD1, HSPE1, HSPG2, HTR3E, HTR5A, HTRA1, HYAL1, IBTK, ICAM2, ICAM5, ICOSLG, IDS, IFFO1, IFNK, IFT27, IFT46, IFT54, IFT80, IGF2, IGFALS, IGFBP2, IGFBP4, IGFBP5, IGFBP6, IGFBP7, IGK, IGL, IGSF21, IGSF8, IKBIP, IL12RB1, IL16, IL17RA, IL1RAP, IL1RN, IL6ST, ILRUN, IMPDH1, INCENP, INO80, INTS6L, IP6K1, IQCF1, IREB2, ISLR, ITGA4, ITGB3, ITIH1, ITIH2, ITIH3, ITIH4, ITIH5, ITM2B, ITPKB, ITPR1, ITPR2, ITSN1, JAM3, JARID2, JCHAIN, KALRN, KANK1, KCNAB1, KCNC4, KCND3, KCNK7, KCNQ2, KCNQ4, KCNV1, KCTD12, KCTD17, KCTD2, KDM2A, KDM3B, KEAP1, KERA, KHDC4, KHK, KIAA0319, KIAA0586, KIAA1217, KIAA1586, KIDINS220, KIF16B, KIF1B, KIF4A, KIF5A, KIF7, KIRREL2, KIRREL3, KISS1R, KIT, KLB, KLF11, KLF3, KLHDC7B, KLHL22, KLHL23, KLK6, KLKB1, KMT2C, KMT2E, KNDC1, KNG1, KNL1, KRT1, KRT10, KRT12, KRT14, KRT2, KRT6A, KRT82, KRT85, KRT9, KRTAP10-9, KSR2, KTN1, L1CAM, L2HGDH, L3HYPDH, L3MBTL3, LAIR1, LAMA1, LAMA2, LAMA5, LAMB1, LAMB2, LAMC1, LAMP1, LAMTOR3, LAP3, LBP, LBR, LCAT, LCOR, LCORL, LCP1, LDHA, LDHB, LETM1, LGALS1, LGALS3BP, LHX5, LILRA2, LILRB3, LIN9, LINGO1, LIX1L, LMAN1, LMAN2, LMNB1, LMX1B, LOC441239, LOXHD1, LPA, LPCAT3, LPO, LRG1, LRP1, LRP11, LRP1B, LRP8, LRRC23, LRRC4B, LRRC7, LRRC74A, LRRC8B, LRRK1, LRRK2, LRRTM2, LRWD1, LSAMP, LSP1, LTA4H, LTBP1, LTBP2, LTBP4, LUM, LUZP1, LUZP2, LUZP4, LY6H, LYG1, LYN, LYNX1, LYSMD1, LYST, LYVE1, LYZ, LZTS2, MACF1, MAEA, MAG, MAGEC1, MAGED2, MAGI1, MAGT1, MAML3, MAN1A1, MAN1B1, MAN1C1, MAN2A1, MAN2A2, MANEA, MAP1B, MAP3K14, MAP3K20, MAP3K9, MAP4, MAP7D1, MAPK9, MAPKAPK5, MAPT, MARCO, MASP1, MAST4, MAVS, MB, MBP, MBTPS1, MCAM, MCM5, MCM7, MCM9, MCMBP, MDC1, MDH1, MDH1B, MDN1, MECOM, MED12L, MED17, MEGF8, MELTF, MESD, METTL16, METTL17, MFAP4, MFGE8, MGP, MIA, MIA3, MICAL3, MIER2, MIER3, MIF, MIF4GD, MKI67, MLH1, MLLT10, MLLT6, MLXIPL, MMAA, MMP11, MMP14, MMP16, MMP17, MMP2, MMP23B, MMP3, MMRN2, MNDA, MOCS3, MOG, MORC3, MORN5, MOSPD1, MOV10, MPDZ, MPHOSPH8, MPP4, MRC1, MROH7, MSH3, MSH6, MSLN, MSTN, MSX1, MTA1, MTA3, MTCH1, MTHFR, MTIF2, MTM1, MTMR1, MTMR3, MUC16, MUC19, MXRA8, MYDGF, MYH11, MYH15, MYH2, MYH4, MYH9, MYLK2, MYO10, MYO19, MYO3A, MYO6, MYO9A, MYOC, MYOD1, MYOM1, MYOM2, NAA15, NACAD, NAGK, NAGLU, NANOS3, NAV2, NAXE, NBL1, NCAM1, NCAM2, NCAN, NCBP1, NCOA4, NDRG2, NDUFS8, NEB, NECTIN1, NEFM, NEGR1, NEK7, NELL2, NENF, NEO1, NET1, NEU1, NEXN, NFASC, NFATC2, NFATC2IP, NIBAN1, NID1, NID2, NKIRAS2, NKRF, NKTR, NLN, NLRP14, NLRX1, NME4, NOLC1, NOM1, NOS1, NOS2, NOSIP, NOXRED1, NPC1L1, NPC2, NPDC1, NPHP4, NPM1, NPPC, NPRL3, NPTX1, NPTX2, NPTXR, NPY, NRAP, NRCAM, NRN1, NRP2, NRXN1, NRXN2, NRXN3, NSMCE3, NSUN7, NT5C3B, NTRK2, NTRK3, NUCB1, NUDCD2, NUDT9, NUMBL, NUP205, NUP210, NUP210L, NUP214, NUP50, NXF1, NXPH4, NYAP2, NYNRIN, OAS1, OAS2, OAT, OC90, OGN, OLFM1, OLFM2, OLFML3, OMD, OMG, ONECUT1, OPA1, OPCML, OPLAH, OR13H1, OR2A25, OR5D16, OR7G3, ORM1, ORM2, OSBPL6, OSCAR, OSGEPL1, P4HB, PADI6, PAH, PAK4, PAM, PAPLN, PAPPA2, PARK7, PATJ, PAX2, PBX1, PBXIP1, PCCA, PCCB, PCDH10, PCDH17, PCDH18, PCDH19, PCDH7, PCDH8, PCDH9, PCDHB12, PCDHB15, PCDHGA10, PCDHGA4, PCF11, PCMT1, PCNX1, PCOLCE, PCOLCE2, PCSK1N, PCSK2, PCYT1B, PDE10A, PDE1B, PDE1C, PDE4A, PDE4DIP, PDE6B, PDE6C, PDGFB, PDIA3, PDILT, PDLIM1, PDLIM2, PDLIM3, PDP2, PDPN, PDS5B, PDXP, PDZD2, PEBP1, PEBP4, PECAM1, PEG10, PENK, PER1, PFKFB4, PFN1, PGBD1, PGGHG, PGK1, PGLS, PGLYRP2, PHF11, PHIP, PHKA1, PHKB, PHOX2B, PHYKPL, PI16, PIGO, PIGR, PIK3C2A, PIK3IP1, PITPNM3, PKM, PKN2, PKP4, PLA2G4A, PLA2G4B, PLCB1, PLCE1, PLCG1, PLD1, PLEKHA4, PLEKHA6, PLEKHH1, PLEKHM1, PLG, PLIN4, PLK1, PLOD1, PLTP, PLXDC2, PLXNB1, PLXNB2, PLXNC1, PM20D2, PMS2, PNMA3, PNMA8B, PNOC, PNPLA5, POC1A, PODXL2, POLR1A, POLR2A, POLR3D, POMGNT1, PON1, PON3, POTEE, PPAN, PPFIA4, PPFIBP1, PPIP5K1, PPP1R10, PPP1R12A, PPP1R1A, PPP1R3B, PPP1R9A, PPT1, PRAP1, PRCP, PRDM1, PRDM13, PRDM2, PRDX1, PRDX2, PRDX3, PRDX4, PRELP, PREX1, PRG4, PRKCI, PRKCSH, PRKD2, PRKDC, PRKG1, PRMT3, PRNP, PROC, PROCR, PROS1, PRPF3, PRPF8, PRR14L, PRR30, PRRC2A, PRRT2, PRRT3, PSAP, PSAT1, PSMB9, PSMD14, PSME1, PSMG2, PTGDS, PTGR1, PTGS1, PTK2B, PTN, PTPN6, PTPRD, PTPRF, PTPRG, PTPRJ, PTPRK, PTPRN, PTPRN2, PTPRS, PTPRU, PTPRZ1, PUDP, PVR, PWP2, PXDNL, PYGL, PYGM, PZP, QDPR, QPCT, QSOX1, QSOX2, RAB11FIP3, RAB3GAP2, RAB3IL1, RABL6, RAD18, RAD21, RAD50, RAD51, RAD54L, RALGAPA2, RANBP10, RANBP2, RANGAP1, RAP1B, RARA, RARRES2, RASGRP3, RB1, RBM25, RBM5, RBM6, RBMY1A1, RBP4, RBSN, RC3H2, RCAN2, RCOR1, RDX, RECQL, RELN, RELT, REST, REV1, REV3L, REX1BD, REXO1, RFC2, RFPL2, RFTN1, RFX7, RGMA, RGMB, RGP1, RHOBTB2, RIMS1, RING1, RIPK1, RIPK3, RNASE1, RNASE2, RNASE4, RNASE6, RNASEL, RNASET2, RNF10, RNF14, RNF169, RNF17, RNF212, RNH1, ROBO1, ROBO2, ROCK1, RORA, RPL10L, RPS6, RPS6KA1, RPS6KB1, RRBP1, RRP12, RSBN1, RSPH6A, RTBDN, RTEL1, RTL1, RTL9, RTN4R, RTN4RL2, RUNDC1, RUVBL1, RXRB, RYR1, RYR2, S1PR4, SAA4, SACS, SAG, SAMD7, SAMD9, SATB2, SAV1, SBF1, SCARA3, SCG2, SCG3, SCG5, SCIN, SCN1A, SCN9A, SCRG1, SCUBE1, SDC2, SDCBP, SDF4, SDK1, SEC11A, SEC61A2, SELENOP, SELL, SEMA3B, SEMA3G, SEMA4A, SEMA4B, SEMA4C, SEMA6A, SEMA6D, SEMA7A, SERPINA1, SERPINA10, SERPINA11, SERPINA3, SERPINA4, SERPINA5, SERPINA6, SERPINA7, SERPINB9, SERPINC1, SERPIND1, SERPINE2, SERPINF1, SERPINF2, SERPING1, SERPINI1, SETD2, SETD5, SETDB1, SETX, SEZ6, SEZ6L, SEZ6L2, SF3B2, SFMBT2, SFRP4, SGCE, SGTA, SH3BP2, SHANK3, SHBG, SHC4, SHISA5, SI, SIAE, SIGLEC5, SIRPA, SIRPG, SIX4, SKA1, SKIDA1, SLC12A7, SLC17A5, SLC1A1, SLC20A2, SLC2A11, SLC34A2, SLC35B1, SLC35B3, SLC37A2, SLC39A10, SLC44A4, SLC45A4, SLC5A5, SLC8A2, SLC9C2, SLITRK1, SLITRK4, SLK, SLX4, SMC2, SMC3, SMC4, SMG1, SMOC1, SNAI2, SNAP91, SNED1, SNIP1, SNRNP35, SOD1, SOD2, SOD3, SORBS1, SORBS2, SORCS2, SORCS3, SORL1, SOS1, SP100, SPAG1, SPAG17, SPAG6, SPAG9, SPARC, SPARCL1, SPATA13, SPATA18, SPATA31A7, SPDYA, SPEN, SPINT2, SPOCD1, SPOCK1, SPOCK2, SPOCK3, SPON1, SPP1, SPRED3, SPTA1, SPTAN1, SPTB, SPTBN2, SRP68, SRRM4, SRSF11, SRSF4, SST, ST6GAL2, ST6GALNAC1, STAB1, STAG1, STAR, STARD9, STC1, STEAP3, STIL, STK31, STMN1, STOML3, STPG2, STRN3, STX6, STXBP4, SUDS3, SUGP1, SULF2, SULT2B1, SUN5, SUSD5, SYNGAP1, SYT17, SYT9, SYTL2, TAC3, TACC2, TAF2, TAFA2, TAGLN, TAOK2, TARS3, TASL, TAX1BP1, TAX1BP3, TBC1D10A, TBC1D9, TBCA, TBK1, TBX3, TCAF1, TCEAL1, TCF25, TCF7L2, TCFL5, TCHP, TCN2, TCOF1, TDO2, TDP2, TDRD12, TDRD6, TET1, TET2, TEX15, TEX26, TEX264, TF, TGFB1, TGFBI, TGOLN2, TGS1, THADA, THAP11, THAP8, THBS2, THBS4, THOP1, THY1, TIAM2, TICAM1, TIMMDC1, TIMP1, TIMP2, TIMP4, TIPARP, TJP1, TLE1, TLE4, TLE5, TLL1, TLN2, TM9SF1, TMC2, TMC5, TMCC2, TMCC3, TMCO6, TMEM109, TMEM129, TMEM132A, TMEM132C, TMEM135, TMEM175, TMEM268, TMEM42, TMEM62, TMEM68, TMF1, TMPRSS13, TMPRSS6, TNFAIP6, TNFRSF21, TNK1, TNK2, TNKS2, TNR, TNXB, TOP2A, TOP2B, TOPBP1, TOX2, TP53AIP1, TPH1, TPI1, TPM1, TPO, TPP1, TPPP3, TPR, TRADD, TRAF2, TRAPPC6A, TREM2, TRIM15, TRIM29, TRIM38, TRIM5, TRIM7, TRIM8, TRIP12, TRIP4, TRIP6, TRPM3, TRPV5, TRRAP, TSLIG3B, TSNARE1, TTBK2, TTC14, TTC21B, TTC31, TTLL11, TTLL7, TTLL9, TTN, TTR, TUBA1A, TUBB3, TUBG2, TUBGCP2, TUBGCP6, TULP1, TUSC2, TYRO3, U2SURP, UBAC1, UBAP2L, UBE2Z, UBL5, UBXN2A, UNC45B, UNC5C, UNC79, UPP2, USP1, USP18, USP2, USP28, USP31, USP40, UST, UTP11, UTRN, UXS1, VAMP7, VASN, VCAM1, VCAN, VCP, VGF, VIM, VIPAS39, VIRMA, VPS13A, VPS13B, VPS13D, VPS16, VPS26B, VSIG4, VSNL1, VSTM2A, VTN, VWA3B, VWC2, WARS1, WARS2, WASF1, WASF3, WASHC5, WDR1, WDR37, WDR62, WDR7, WDR76, WDR87, WFIKKN2, WIPI2, WNK2, WSCD2, WWC2, XDH, XK, XPO1, XPO4, YIPF3, YLPM1, YWHAG, YWHAZ, ZAP70, ZBED1, ZBTB1, ZBTB12, ZBTB21, ZBTB37, ZBTB45, ZBTB7B, ZC3H13, ZC3H7B, ZC3HAV1L, ZCCHC10, ZEB1, ZFP3, ZFR, ZHX3, ZMAT4, ZNF133, ZNF195, ZNF280D, ZNF300, ZNF324, ZNF343, ZNF41, ZNF439, ZNF445, ZNF462, ZNF490, ZNF503, ZNF517, ZNF568, ZNF570, ZNF572, ZNF577, ZNF592, ZNF595, ZNF598, ZNF618, ZNF646, ZNF652, ZNF677, ZNF740, ZNF77, ZNF774, ZNF778, ZNF784, ZNF804A, ZRANB2, ZSCAN10

Column: 1559-0275-9-3-S2.XLSX-ZZZ_HIVCSF_Supplmentary_table_2-Gene_Symbol
Caption: Analysis of individual CSF samples identified 9,074 peptides (Additional file **2**)  Additional file 2Tables S1. Peptides identified in the cerebrospinal fluid  Click here for file
Genes (249): A1BG, A2M, ADAM22, ADAMTS1, AFM, AGRN, AGT, AHSG, AJAP1, ALB, ALCAM, ALDOA, ALDOC, AMBP, APLP1, APLP2, APOA1, APOA2, APOA4, APOC1, APOC3, APOD, APOE, APOH, APOL1, APP, ARHGAP25, ATP6AP1, B2M, BCAN, BCL2L14, BTD, C1QB, C1QC, C1S, C3, C4A, C4B, C4BPA, C5, C7, C8A, C8B, C9, CACNA2D4, CADM1, CADM3, CADM4, CARMIL2, CASQ1, CCDC88A, CCK, CD14, CD44, CD59, CD99L2, CDH10, CDH13, CDH2, CEMIP, CENPH, CFB, CFH, CFI, CHGA, CHGB, CHL1, CLEC3B, CLSTN1, CLSTN2, CLSTN3, CLU, CNDP1, CNTN1, CNTN2, COBL, COL1A1, COL6A1, CP, CPE, CRTAC1, CSF1R, CST3, CTDSPL, CTSD, CTSZ, CUTA, CYP3A43, DAG1, DDX21, DKK3, DNAH14, ECM1, EFEMP1, ENPP2, EPHA4, F12, F2, F5, F8, FAM3C, FASN, FAT2, FBLN1, FBLN5, FCGBP, FGA, FGB, FGG, FLNA, FMNL2, FN1, FSCN1, GAPDH, GC, GCN1, GM2A, GSN, HBB, HEXA, HOXB3, HP, HPR, HPX, HRG, HSPA5, HSPG2, IDS, IGF2, IGFBP2, IGFBP6, IGFBP7, IGK, IGL, IGSF8, INO80, ISLR, ITIH1, ITIH2, ITIH4, ITM2B, ITPKB, KLB, KLK6, KNG1, KRT10, KRT12, LAIR1, LDHB, LETM1, LGALS3BP, LRG1, LRP1, LRRC8B, LSAMP, LUM, LYZ, MAN2A2, MB, MCM5, NCAM1, NCAN, NEGR1, NELL2, NEO1, NFASC, NPC2, NPTXR, NRCAM, NRXN3, NUCB1, OGN, OLFML3, OMG, OPCML, ORM1, ORM2, PAH, PAM, PARK7, PCOLCE, PCSK1N, PDGFB, PDIA3, PEBP4, PGLYRP2, PIK3IP1, PKM, PLG, PLTP, PON1, PRCP, PRDX2, PRELP, PRG4, PRNP, PROS1, PSAP, PTGDS, PTPRZ1, PZP, RARRES2, RBP4, RELN, RNASE1, RNASET2, ROBO1, RYR1, SAA4, SCG2, SCG3, SCG5, SCN1A, SEMA7A, SERPINA1, SERPINA3, SERPINA6, SERPINC1, SERPIND1, SERPINF1, SERPINF2, SERPING1, SEZ6, SEZ6L, SEZ6L2, SIRPA, SLC12A7, SMC4, SOD1, SOD3, SPARC, SPARCL1, SPP1, SST, SUSD5, TDRD6, TF, THY1, TIMP2, TNXB, TPM1, TTC14, TTN, TTR, VCAM1, VGF, VTN, WDR62, ZNF280D
